Paper: PMC11323443
Gene lists read by software from the paper's tables and supplementary files (Rummagene). Names were converted to human gene symbols, whatever the organism studied; row order is not kept.

Column: 12885_2024_12726_MOESM2_ESM.xlsx-Sheet1-Chemokines_and_Cytokine
Genes (87): CCL1, CCL13, CCL14, CCL15, CCL16, CCL17, CCL18, CCL19, CCL2, CCL20, CCL21, CCL22, CCL23, CCL24, CCL25, CCL26, CCL27, CCL28, CCL3L1, CCL4L2, CCL5, CCL7, CCL8, CD40LG, CD70, CSF1, CSF2, CSF3, CXCL1, CXCL10, CXCL11, CXCL12, CXCL13, CXCL14, CXCL16, CXCL17, CXCL2, CXCL3, CXCL5, CXCL6, CXCL9, FASLG, FLT3LG, HGF, IFNB1, IFNG, IL10, IL11, IL12B, IL13, IL15, IL17A, IL18, IL1B, IL1RN, IL2, IL20, IL3, IL4, IL5, IL6, IL7, IL9, KITLG, LIF, LTA, LTB, MIF, OSM, PF4, PF4V1, PPBP, TGFB1, TGFB2, TGFB3, TNF, TNFSF10, TNFSF11, TNFSF12, TNFSF13B, TNFSF14, TNFSF18, TNFSF8, TXLNA, VEGFA, XCL1, XCL2

Column: 12885_2024_12726_MOESM2_ESM.xlsx-Sheet1-Gene
Genes (105): CCL1, CCL11, CCL13, CCL14, CCL15, CCL16, CCL17, CCL18, CCL19, CCL2, CCL20, CCL21, CCL22, CCL23, CCL24, CCL25, CCL26, CCL27, CCL28, CCL3, CCL3L1, CCL4, CCL4L2, CCL5, CCL7, CCL8, CD40LG, CD70, CLEC11A, CSF1, CSF2, CXCL1, CXCL10, CXCL11, CXCL12, CXCL13, CXCL14, CXCL16, CXCL17, CXCL2, CXCL3, CXCL5, CXCL6, CXCL8, CXCL9, FASLG, FGF2, FLT3LG, HGF, ICAM1, IFNA1, IFNB1, IFNG, IL10, IL11, IL12A, IL12B, IL13, IL15, IL16, IL17A, IL18, IL1A, IL1B, IL1RN, IL2, IL20, IL2RA, IL3, IL4, IL5, IL6, IL7, IL9, KITLG, LIF, LTA, LTB, MIF, NGF, OSM, PDGFB, PF4, PPBP, SELE, SERPINE1, TGFB1, TGFB2, TGFB3, TNF, TNFSF10, TNFSF11, TNFSF12, TNFSF13, TNFSF13B, TNFSF14, TNFSF18, TNFSF4, TNFSF8, TPO, TXLNA, VCAM1, VEGFA, XCL1, XCL2

Column: 12885_2024_12726_MOESM2_ESM.xlsx-Sheet1-Gene_ensemble
Genes (101): CCL1, CCL11, CCL13, CCL14, CCL15, CCL16, CCL17, CCL18, CCL19, CCL2, CCL20, CCL21, CCL22, CCL23, CCL24, CCL25, CCL26, CCL27, CCL28, CCL3, CCL3L3, CCL4, CCL4L2, CCL5, CCL7, CCL8, CD40LG, CD70, CLEC11A, CSF1, CSF2, CSF3, CXCL1, CXCL10, CXCL12, CXCL13, CXCL16, CXCL17, CXCL3, CXCL5, CXCL6, CXCL8, CXCL9, EPO, FASLG, FGF2, FLT3LG, HGF, ICAM1, IFNA1, IFNB1, IFNG, IL10, IL11, IL12A, IL12B, IL13, IL15, IL16, IL17A, IL18, IL1A, IL1B, IL1RN, IL2, IL20, IL2RA, IL3, IL4, IL5, IL6, IL7, IL9, KITLG, LTA, LTB, MIF, MST1R, NGF, OSM, PDGFB, PPBP, SELE, SERPINE1, TGFB1, TGFB2, TGFB3, TNF, TNFSF10, TNFSF11, TNFSF12, TNFSF13, TNFSF14, TNFSF18, TNFSF4, TNFSF8, TPO, TXLNA, VCAM1, VEGFA, XCL1

Column: 12885_2024_12726_MOESM3_ESM.xlsx-Malignant_neoplasm_of_prostate-Unnamed_10
Genes (50): CCL2, CCL25, CCL28, CCL8, CD40LG, CD70, CLEC11A, CSF1, CXCL1, CXCL10, CXCL16, CXCL5, CXCL6, CXCL8, CXCL9, FGF2, FLT3LG, HGF, ICAM1, IFNG, IL10, IL12A, IL15, IL16, IL18, IL1B, IL1RN, IL2RA, IL4, IL6, IL7, MIF, OSM, PDGFB, PF4, PPBP, SERPINE1, TGFB2, TGFB3, TNFSF10, TNFSF12, TNFSF13, TNFSF13B, TNFSF14, TNFSF8, TXLNA, VCAM1, VEGFA, XCL1, XCL2

Column: 12885_2024_12726_MOESM3_ESM.xlsx-colon_cancer-Unnamed_10
Genes (45): CCL25, CCL28, CCL8, CD40LG, CD70, CLEC11A, CSF1, CXCL1, CXCL10, CXCL16, CXCL5, CXCL6, CXCL8, CXCL9, FGF2, FLT3LG, HGF, ICAM1, IFNG, IL12A, IL15, IL16, IL18, IL1B, IL1RN, IL2RA, IL7, LTA, LTB, MIF, OSM, PDGFB, PF4, PPBP, SERPINE1, TNF, TNFSF10, TNFSF12, TNFSF13B, TNFSF4, TNFSF8, TPO, VEGFA, XCL1, XCL2

Column: 12885_2024_12726_MOESM3_ESM.xlsx-Malignant_neoplasm_of_rectum-Unnamed_10
Genes (34): CCL25, CCL28, CD40LG, CD70, CLEC11A, CSF1, CXCL1, CXCL10, CXCL16, CXCL5, CXCL8, FLT3LG, ICAM1, IL12A, IL15, IL1B, IL1RN, IL2RA, LTA, MIF, OSM, PDGFB, PF4, PPBP, SERPINE1, TNF, TNFSF10, TNFSF12, TNFSF13B, TNFSF14, TNFSF4, TPO, VEGFA, XCL2

Column: 12885_2024_12726_MOESM3_ESM.xlsx-breast_cancer-Unnamed_10; 12885_2024_12726_MOESM3_ESM.xlsx-Ovarian_cancer-Unnamed_10; 12885_2024_12726_MOESM3_ESM.xlsx-Head_and_neck_cancer-Unnamed_10; 12885_2024_12726_MOESM3_ESM.xlsx-Mesothelioma-Unnamed_10
Genes (56): CCL2, CCL25, CCL28, CCL8, CD40LG, CD70, CLEC11A, CSF1, CXCL1, CXCL10, CXCL16, CXCL5, CXCL6, CXCL8, CXCL9, FASLG, FGF2, FLT3LG, HGF, ICAM1, IFNG, IL10, IL12A, IL15, IL16, IL18, IL1B, IL1RN, IL2RA, IL4, IL6, IL7, LTA, LTB, MIF, OSM, PDGFB, PF4, PPBP, SERPINE1, TGFB2, TGFB3, TNF, TNFSF10, TNFSF12, TNFSF13, TNFSF13B, TNFSF14, TNFSF4, TNFSF8, TPO, TXLNA, VCAM1, VEGFA, XCL1, XCL2

Column: 12885_2024_12726_MOESM3_ESM.xlsx-endometrial_cancer-Unnamed_10
Genes (37): CCL25, CCL28, CD40LG, CD70, CLEC11A, CSF1, CXCL1, CXCL10, CXCL16, CXCL5, CXCL6, CXCL8, FGF2, FLT3LG, ICAM1, IFNG, IL12A, IL15, IL1B, IL1RN, IL2RA, LTA, MIF, OSM, PDGFB, PF4, PPBP, SERPINE1, TNF, TNFSF10, TNFSF12, TNFSF13B, TNFSF4, TNFSF8, TPO, VEGFA, XCL2

Column: 12885_2024_12726_MOESM3_ESM.xlsx-malignant_melanoma-Unnamed_10; 12885_2024_12726_MOESM3_ESM.xlsx-Malignant_neoplasm_of_skin-Unnamed_10
Genes (53): CCL25, CCL28, CCL8, CD40LG, CD70, CLEC11A, CSF1, CXCL1, CXCL10, CXCL16, CXCL5, CXCL6, CXCL8, CXCL9, FASLG, FGF2, FLT3LG, HGF, ICAM1, IFNG, IL10, IL12A, IL15, IL16, IL18, IL1B, IL1RN, IL2RA, IL4, IL6, IL7, LTA, LTB, MIF, OSM, PDGFB, PF4, PPBP, SERPINE1, TGFB2, TNF, TNFSF10, TNFSF12, TNFSF13, TNFSF13B, TNFSF14, TNFSF4, TNFSF8, TPO, VCAM1, VEGFA, XCL1, XCL2

Column: 12885_2024_12726_MOESM3_ESM.xlsx-cervical_cancer-Unnamed_10
Genes (46): CCL25, CCL28, CCL8, CD40LG, CD70, CLEC11A, CSF1, CXCL1, CXCL10, CXCL16, CXCL5, CXCL6, CXCL8, CXCL9, FGF2, FLT3LG, HGF, ICAM1, IFNG, IL10, IL12A, IL15, IL16, IL18, IL1B, IL1RN, IL2RA, IL7, LTA, LTB, MIF, OSM, PDGFB, PF4, SERPINE1, TNF, TNFSF10, TNFSF12, TNFSF13B, TNFSF4, TNFSF8, TPO, VCAM1, VEGFA, XCL1, XCL2

Column: 12885_2024_12726_MOESM3_ESM.xlsx-bladder_cancer-Unnamed_10; 12885_2024_12726_MOESM3_ESM.xlsx-Malignant_neoplasm_of_kidney-Unnamed_10
Genes (35): CCL25, CCL28, CD40LG, CD70, CLEC11A, CSF1, CXCL1, CXCL10, CXCL16, CXCL5, CXCL6, CXCL8, FLT3LG, ICAM1, IL12A, IL15, IL1B, IL1RN, IL2RA, LTA, MIF, OSM, PDGFB, PF4, PPBP, SERPINE1, TNF, TNFSF10, TNFSF12, TNFSF13B, TNFSF4, TNFSF8, TPO, VEGFA, XCL2

Column: 12885_2024_12726_MOESM3_ESM.xlsx-Oesophageal_cancer-Unnamed_10
Genes (55): CCL2, CCL25, CCL28, CCL8, CD40LG, CD70, CLEC11A, CSF1, CXCL1, CXCL10, CXCL16, CXCL6, CXCL8, CXCL9, FASLG, FGF2, FLT3LG, HGF, ICAM1, IFNG, IL10, IL12A, IL15, IL16, IL18, IL1B, IL1RN, IL2RA, IL4, IL6, IL7, LTA, LTB, MIF, OSM, PDGFB, PF4, PPBP, SERPINE1, TGFB2, TGFB3, TNF, TNFSF10, TNFSF12, TNFSF13, TNFSF13B, TNFSF14, TNFSF4, TNFSF8, TPO, TXLNA, VCAM1, VEGFA, XCL1, XCL2

Column: 12885_2024_12726_MOESM3_ESM.xlsx-Thyroid_cancer-Unnamed_10
Genes (39): CCL2, CCL28, CCL8, CD40LG, CSF1, CXCL1, CXCL10, CXCL16, CXCL5, CXCL6, CXCL8, FLT3LG, ICAM1, IFNG, IL10, IL12A, IL15, IL16, IL1B, IL1RN, IL2RA, IL4, IL7, LTA, PDGFB, PF4, PPBP, SERPINE1, TGFB2, TNF, TNFSF10, TNFSF12, TNFSF13, TNFSF13B, TNFSF4, TPO, VEGFA, XCL1, XCL2

Column: 12885_2024_12726_MOESM3_ESM.xlsx-Squamous_cell_lung_cancer-Unnamed_10
Genes (49): CCL2, CCL28, CCL8, CD40LG, CD70, CLEC11A, CSF1, CXCL1, CXCL16, CXCL5, CXCL6, CXCL8, CXCL9, FLT3LG, HGF, IFNG, IL10, IL12A, IL15, IL16, IL1B, IL1RN, IL2RA, IL4, IL6, IL7, LTA, MIF, OSM, PDGFB, PF4, PPBP, SERPINE1, TGFB2, TGFB3, TNF, TNFSF10, TNFSF12, TNFSF13, TNFSF13B, TNFSF14, TNFSF4, TNFSF8, TPO, TXLNA, VCAM1, VEGFA, XCL1, XCL2

Column: 12885_2024_12726_MOESM3_ESM.xlsx-Lung_adenocarcinoma-Unnamed_10
Genes (47): CCL25, CCL28, CCL8, CD40LG, CD70, CLEC11A, CSF1, CXCL1, CXCL10, CXCL16, CXCL5, CXCL6, CXCL8, FLT3LG, HGF, ICAM1, IFNG, IL15, IL16, IL18, IL1B, IL1RN, IL2RA, IL4, IL7, LTA, MIF, OSM, PDGFB, PF4, PPBP, SERPINE1, TGFB3, TNF, TNFSF10, TNFSF12, TNFSF13, TNFSF13B, TNFSF14, TNFSF4, TNFSF8, TPO, TXLNA, VCAM1, VEGFA, XCL1, XCL2

Column: 12885_2024_12726_MOESM3_ESM.xlsx-hepatocellular_carcinoma-Unnamed_10
Genes (52): CCL2, CCL25, CCL28, CCL8, CD40LG, CD70, CSF1, CXCL1, CXCL10, CXCL16, CXCL5, CXCL6, CXCL8, FASLG, FGF2, FLT3LG, HGF, ICAM1, IFNG, IL10, IL12A, IL15, IL16, IL18, IL1B, IL1RN, IL2RA, IL4, IL7, LTA, LTB, MIF, OSM, PDGFB, PF4, PPBP, SERPINE1, TGFB2, TNF, TNFSF10, TNFSF12, TNFSF13, TNFSF13B, TNFSF14, TNFSF4, TNFSF8, TPO, TXLNA, VCAM1, VEGFA, XCL1, XCL2

Column: 12885_2024_12726_MOESM3_ESM.xlsx-Pancreatic_cancer-Unnamed_10
Genes (45): CCL2, CCL28, CCL8, CD40LG, CSF1, CXCL1, CXCL10, CXCL16, CXCL5, CXCL8, FASLG, FGF2, FLT3LG, HGF, ICAM1, IFNG, IL12A, IL15, IL16, IL18, IL1RN, IL2RA, IL4, IL7, LTA, LTB, MIF, OSM, PDGFB, PF4, PPBP, SERPINE1, TGFB2, TNF, TNFSF12, TNFSF13, TNFSF13B, TNFSF4, TNFSF8, TPO, TXLNA, VCAM1, VEGFA, XCL1, XCL2

Column: 12885_2024_12726_MOESM3_ESM.xlsx-Gastric_cancer-Unnamed_10
Genes (51): CCL2, CCL25, CCL28, CCL8, CD40LG, CD70, CSF1, CXCL1, CXCL10, CXCL16, CXCL5, CXCL6, CXCL8, FASLG, FGF2, FLT3LG, HGF, ICAM1, IFNG, IL10, IL12A, IL15, IL16, IL18, IL1B, IL2RA, IL4, IL7, LTA, LTB, MIF, OSM, PDGFB, PF4, PPBP, SERPINE1, TGFB2, TNF, TNFSF10, TNFSF12, TNFSF13, TNFSF13B, TNFSF14, TNFSF4, TNFSF8, TPO, TXLNA, VCAM1, VEGFA, XCL1, XCL2
